Paper: PMC11586324
Source: Rummagene, which extracts columns of genes from supplementary tables. Genes are given as human symbols even where the study used another organism, and not in the table's order.

Column: 12672_2024_1607_MOESM2_ESM.xlsx-Sheet1-Table_S1_Differential_expressed_genes_between_tumor_and_ajacent_normal_tissues_with_statistical_significance_in_HNSCC
Genes (1753): A1BG, A2ML1, AADAC, ABCA8, ABCD1, ABCG1, ABI3BP, ABL2, ACADSB, ACD, ACER1, ACKR1, ACKR3, ACLY, ACOT7, ACOT9, ACP3, ACP5, ACTA1, ACTL6A, ACTN1, ACTN2, ACVR1, ADAM12, ADAM19, ADAM23, ADAMDEC1, ADAMTS12, ADAMTS2, ADAMTS4, ADAMTS7, ADAR, ADCY2, ADCY3, ADGRB2, ADGRF1, ADH1B, ADH1C, ADH7, ADIPOQ, ADISSP, ADM, ADPGK, ADTRP, AEBP1, AFAP1L1, AFAP1L2, AGFG2, AGO2, AGT, AGTRAP, AIF1L, AIM2, AJUBA, AKR1B1, ALDH1A1, ALDH1L1, ALDH3A1, ALG3, ALOX12, ALOXE3, ALPK3, AMOT, AMPD1, ANGPT2, ANGPTL1, ANKRD23, ANKRD35, ANLN, ANP32E, ANTXR2, ANXA1, ANXA5, ANXA9, AOX1, AP2M1, APBA2, APBB2, APH1B, APLN, APMAP, APOBEC2, APOBEC3B, APOC1, APOC2, APOD, APOE, APOL1, APOL2, AQP3, AQP5, AQP7, ARFGAP1, ARHGAP11A, ARHGAP4, ARHGEF10L, ARHGEF39, ARHGEF40, ARSF, ARSJ, ARTN, ASAP1, ASB5, ASF1B, ASNS, ASPG, ASPM, ASPRV1, ATAD2, ATAD3B, ATIC, ATP10B, ATP12A, ATP13A3, ATP13A4, ATP1A2, ATP1B3, ATP2A1, ATP2C1, ATP6V0A4, ATP6V1C1, ATP6V1C2, AUNIP, AURKA, AXL, AZGP1, B2M, B3GAT3, B3GNT4, B3GNT9, BAIAP2L2, BAK1, BARX1, BARX2, BATF2, BBC3, BCAM, BCAS1, BCL2A1, BCL2L12, BCL2L15, BEX3, BEX4, BGN, BICDL2, BID, BIRC5, BLM, BLNK, BLOC1S3, BMP2, BNC1, BNIPL, BOC, BOP1, BORA, BPGM, BPIFB1, BRCA1, BRMS1, BSPRY, BST2, BTC, BTN3A2, BUB1, BUB1B, C11orf24, C15orf62, C16orf89, C1QB, C1QC, C1QTNF1, C1QTNF5, C1QTNF6, C1S, C1orf116, C1orf216, C2, C3orf52, C5AR1, C6orf132, C7, C9orf152, CA2, CA3, CA9, CAB39L, CACNG1, CAD, CALD1, CALHM6, CALU, CAPN12, CAPN14, CAPN3, CAPN5, CAPN6, CARD10, CASK, CASP14, CASQ1, CASQ2, CAV1, CAV2, CAVIN2, CBLB, CBS, CBX2, CBX3, CCDC14, CCDC24, CCDC71L, CCDC88A, CCL11, CCL14, CCL2, CCL3, CCL5, CCM2, CCN4, CCNA1, CCNA2, CCNB1, CCNB2, CCNE1, CCNF, CCNL2, CD109, CD151, CD163, CD207, CD24, CD248, CD276, CD320, CD38, CD7, CD70, CDC25B, CDC25C, CDC42EP3, CDC45, CDC6, CDCA2, CDCA4, CDCA5, CDCA8, CDH11, CDH13, CDH24, CDH3, CDK1, CDK14, CDK18, CDK2, CDK4, CDK6, CDKN2A, CDKN3, CDR2, CDR2L, CDSN, CDT1, CEACAM1, CEACAM19, CEACAM5, CEACAM6, CEACAM7, CELSR1, CEMIP2, CENPE, CENPI, CENPK, CENPL, CENPM, CENPN, CENPO, CENPU, CENPW, CEP131, CEP170, CERCAM, CERS2, CES2, CFAP251, CFD, CFTR, CGAS, CGNL1, CH25H, CHEK1, CHEK2, CHIT1, CHL1, CHPF, CHPF2, CHPT1, CHRDL1, CHST11, CHST12, CHST15, CHST2, CHST7, CHST9, CHTF18, CIBAR1, CIDEA, CIDEC, CIMAP2, CIP2A, CKAP2, CKAP2L, CKM, CKMT2, CKS2, CLCA4, CLDN10, CLDN17, CLDN4, CLDN7, CLDN8, CLEC10A, CLEC11A, CLEC3B, CLEC7A, CLIC3, CLIC6, CLMB, CLMP, CLPTM1L, CLSPN, CLSTN1, CLSTN3, CLU, CLYBL, CMPK2, CMSS1, CMTM3, CMYA5, CNFN, CNGB1, CNPY3, CNPY4, CNTFR, COBL, COL10A1, COL11A1, COL12A1, COL13A1, COL16A1, COL18A1, COL1A1, COL1A2, COL22A1, COL3A1, COL4A1, COL4A2, COL4A5, COL4A6, COL5A1, COL5A2, COL6A1, COL6A2, COL6A3, COL7A1, COL9A2, COPZ2, CORO1C, COTL1, COX6A2, COX7A1, COXFA4L3, CP, CPEB4, CPNE1, CPSF1, CPXM1, CPZ, CRACDL, CRAT, CRCT1, CREG2, CRISP3, CRNN, CRTAC1, CRYAB, CRYM, CSAG2, CSAG3, CSF2, CSGALNACT2, CSNK1E, CSRNP1, CSRP2, CSRP3, CST1, CSTB, CTHRC1, CTLA4, CTNNAL1, CTSL, CTSV, CTSZ, CTTNBP2, CWH43, CXCL10, CXCL11, CXCL12, CXCL13, CXCL17, CXCL8, CXCL9, CXCR2, CYGB, CYP11A1, CYP27C1, CYP2C18, CYP2E1, CYP2F1, CYP2J2, CYP3A5, CYP4B1, CYP4F12, CYP4F22, CYP4X1, CYRIB, CYSRT1, DAPL1, DBNDD1, DCBLD2, DDIT3, DDIT4, DDIT4L, DDX11, DEFB1, DEGS2, DENND1A, DENND3, DENND5A, DEPDC1, DEPDC1B, DEPTOR, DERL3, DES, DHCR7, DHFR, DHRS2, DHRS9, DHX58, DIO2, DIPK1A, DKK3, DKK4, DLG2, DLGAP5, DLK1, DLX1, DLX5, DMXL2, DNAH17, DNASE1L3, DNASE2, DNM1, DNMT1, DNMT3B, DOCK11, DOK3, DPF1, DPH7, DPT, DPY19L1, DRAM1, DRC9, DROSHA, DSCC1, DSE, DSN1, DTX3, DTX3L, DTYMK, DUSP1, DUSP14, DUSP5, DUSP6, DUSP9, DYNAP, DZIP1, E2F1, E2F7, ECE1, ECE2, ECHDC3, ECM1, ECRG4, EDIL3, EEF1A2, EFNB1, EGFL6, EGLN3, EGR1, EHD2, EHF, EIF1AY, ELF3, ELF4, ELF5, EME1, EMILIN1, EMILIN2, EMP1, EN1, ENAH, ENDOU, ENO2, ENO3, ENPP4, ENTPD7, ENTR1, ENTREP1, ENY2, EPB41L4A, EPB41L4B, EPHX1, EPHX2, EPHX3, EPS8L1, EPSTI1, ERF, ERFE, ERVMER34-1, ETS1, ETV7, EVA1B, EVPL, EXO1, EXOSC4, EXPH5, EXT1, EXT2, EYA2, F2R, F2RL2, FAAP24, FABP3, FABP6, FADD, FADS1, FADS2, FADS3, FAM107A, FAM111A, FAM111B, FAM149A, FAM167B, FAM241B, FAM3B, FAM3D, FANCA, FANCG, FANCI, FAP, FAT2, FBLIM1, FBN1, FBN2, FBXL6, FBXO2, FBXO45, FBXO5, FCER1A, FCER1G, FCGBP, FCGR1A, FCGR2A, FCHO1, FEN1, FERMT1, FEZ1, FGD6, FGF11, FGF7, FHIT, FHL1, FHOD1, FIRRM, FJX1, FKBP10, FKBP14, FKBP9, FLRT3, FLT1, FMNL2, FMNL3, FMO2, FN1, FNDC1, FNDC4, FNDC5, FOLR1, FOLR3, FOS, FOSB, FOSL1, FOXA1, FOXF2, FOXP3, FRY, FRZB, FSCN1, FST, FSTL1, FSTL3, FTH1, FTL, FUCA2, FUT2, FUT3, FUT6, FXYD1, FXYD5, FZD2, FZD6, GAA, GABRE, GABRP, GALNS, GALNT10, GALNT12, GALNT18, GALNT2, GALNT5, GALNT6, GAS7, GASK1B, GATM, GBP1, GBP5, GBP6, GCNT3, GCOM1, GDPD2, GDPD3, GFPT2, GGH, GGT5, GGT6, GGTA1, GINS1, GINS2, GINS4, GJB4, GLA, GLIPR1, GLIS2, GLS, GMDS, GMNN, GMPS, GNAI1, GNB5, GNLY, GOLGA7B, GOLGA8A, GOLIM4, GOLM1, GOLT1B, GPD1, GPD1L, GPR153, GPR161, GPR176, GPR39, GPR68, GPSM1, GPT, GPT2, GPX3, GPX7, GPX8, GRAMD1A, GREM1, GREM2, GRHL1, GRIN2D, GRINA, GSDMB, GSDMD, GSDME, GSTA1, GTSE1, GUCY1A1, GUCY1B1, GULP1, GZMB, H1-10, H2AC18, H2AC8, H2AZ2, H2BC12, H2BC12L, H2BC5, H2BC9, H3C10, H4C11, H4C14, HACD3, HAGHL, HAP1, HAPLN3, HAS2, HAS3, HAUS8, HAVCR2, HDGFL3, HELLS, HELZ2, HENMT1, HES4, HEXA, HEXB, HEYL, HHATL, HIF1A, HIP1, HJV, HK3, HLA-A, HLA-C, HLF, HLTF, HMGA2, HMGB3, HMGCS2, HMMR, HOMER3, HOPX, HOXA1, HOXA10, HOXB7, HOXC10, HOXC11, HOXC13, HOXC4, HOXC6, HOXC9, HOXD10, HOXD11, HOXD13, HOXD8, HOXD9, HP, HPGD, HPRT1, HPS3, HRC, HROB, HS3ST1, HSD17B6, HSF4, HSP90B1, HSPB6, HSPB7, HSPB8, HSPBAP1, HSPG2, HTR7, HTRA3, ICA1, ICAM1, ID3, ID4, IDO1, IER5L, IFI16, IFI27, IFI35, IFI44, IFI6, IFIH1, IFIT2, IFIT3, IFITM1, IFITM3, IGF1R, IGF2BP2, IGF2BP3, IGFL2, IGSF10, IGSF8, IKBIP, IKZF2, IL11, IL12RB2, IL18BP, IL1B, IL1RN, IL24, IL27RA, IL2RA, IL32, IL33, IL34, IL36A, IL4I1, IL7R, IMPDH1, INF2, INHBA, INSYN1, INTS8, IPO9, IQGAP3, IRF3, IRF7, IRF9, IRX4, ISG15, ISLR, ISYNA1, ITGA1, ITGA11, ITGA5, ITGA6, ITGAV, ITGAX, ITGB1, ITM2A, ITM2C, ITPR3, JADE2, JAG1, JAG2, JOSD1, KALRN, KAT2B, KCTD17, KDELR3, KHDC1L, KIAA0930, KIF14, KIF18A, KIF18B, KIF20A, KIF22, KIF23, KIF26B, KIF4A, KIFC1, KIFC2, KIFC3, KIRREL1, KLHL40, KLHL41, KLHL5, KLK11, KLK12, KLK13, KNSTRN, KNTC1, KPNA2, KRABD3, KRT13, KRT14, KRT17, KRT23, KRT3, KRT4, KRT6B, KRT7, KRT75, KRT78, KRT80, L3HYPDH, LAG3, LAGE3, LAMA1, LAMA3, LAMA4, LAMA5, LAMB1, LAMB3, LAMC1, LAMC2, LAMP5, LAPTM4B, LAPTM5, LARGE2, LARP6, LASP1, LAYN, LCN2, LDB3, LDHD, LDOC1, LETM2, LGALS1, LGALS3BP, LGR6, LHFPL2, LILRB2, LILRB4, LIMA1, LIMD2, LIMK1, LIPE, LIPH, LMNB2, LMO7, LMOD2, LMOD3, LNX1, LOX, LOXL1, LOXL2, LOXL3, LPAR2, LPAR3, LRG1, LRP12, LRP8, LRRC8C, LRRC8D, LSR, LTB, LTBP1, LTBP2, LTF, LUM, LURAP1L, LY6K, LY96, LYNX1, LYPD1, LYPD2, LYPD6B, LYZ, MAB21L4, MACC1, MAD1L1, MAD2L1, MAD2L2, MAGI1, MAGOHB, MAL, MAMDC2, MAML3, MAN1B1, MANSC1, MAOB, MAPK12, MAPT, MARCKSL1, MARVELD3, MASTL, MB, MB21D2, MCAM, MCM10, MCM3, MCM4, MCM5, MCM6, MCM7, MCM8, MCTP1, MCUB, MDC1, MDFI, MDK, MED10, MED30, MEIS3, MELK, MEST, MET, MFAP2, MFAP4, MFGE8, MFHAS1, MFSD12, MGLL, MGST1, MIA, MICAL2, MICALL2, MICB, MIF, MIIP, MINDY1, MINPP1, MISP, MKI67, MKRN2OS, MLF1, MMD, MME, MMP1, MMP10, MMP11, MMP12, MMP13, MMP17, MMP19, MMP2, MMP28, MMP3, MMP7, MMP9, MMRN1, MMS22L, MN1, MND1, MORC2, MPP3, MPP7, MRGBP, MRLN, MRPL47, MSANTD3, MSL3B, MSN, MSR1, MST1R, MSX2, MT-ND5, MT-ND6, MT1A, MT1F, MT2A, MTBP, MTERF3, MTFR2, MTHFD1L, MTHFD2, MUC12, MUC15, MUC20, MUC21, MUC4, MUC7, MUSTN1, MX1, MX2, MXRA5, MXRA8, MYBL2, MYBPC1, MYBPC2, MYF6, MYH10, MYH11, MYH2, MYH7, MYL1, MYL11, MYL2, MYL3, MYO10, MYO1B, MYO1G, MYO5A, MYO5C, MYO9B, MYOC, MYOM1, MYOT, MYOZ1, MYOZ2, MYZAP, NAGS, NASP, NAT14, NAV1, NCAPD2, NCAPG, NCAPG2, NCAPH, NCAPH2, NCBP2, NCCRP1, NCF2, NCLN, NCS1, NDC80, NDE1, NDRG1, NDRG2, NEB, NEBL, NEFL, NEK2, NEK6, NELL2, NEMP1, NETO2, NFE2L3, NFIX, NFKBIE, NID1, NID2, NKD2, NLGN2, NLRP1, NMB, NMI, NMRK2, NMU, NOL4L, NOX4, NPPC, NR3C2, NRAP, NRBP2, NRG2, NRIP3, NRM, NRP1, NRSN2, NT5E, NTF3, NTM, NUAK1, NUCB2, NUDCD1, NUDT1, NUF2, NUP107, NUP155, NUP85, NUSAP1, NUTF2, NXPE3, NXPH4, OAS3, OASL, OCIAD2, OCLN, ODC1, OGN, OIP5, OLFM2, OLFML2A, OLFML2B, OLR1, ORAI2, ORC1, ORC6, OSBPL3, OSR1, OSR2, OTOP3, OXGR1, P2RX4, P3H1, P3H2, P3H3, P4HA2, P4HA3, PABPC1L, PADI1, PADI2, PADI3, PAIP2B, PAK2, PAPLN, PAQR4, PARL, PARP14, PARP9, PARVB, PAX1, PAX9, PBX1, PCDH1, PCED1B, PCLAF, PCNA, PCOLCE, PCP4L1, PCSK9, PDCD1LG2, PDCD4, PDE7A, PDGFA, PDGFB, PDGFRB, PDIA4, PDK1, PDK4, PDLIM7, PDPN, PDZRN3, PEBP4, PEDS1, PERM1, PFDN2, PFKFB4, PFN2, PGAM2, PGCKA1, PGD, PGF, PGGHG, PGM5, PHF19, PHLDB1, PHLDB2, PHYHD1, PHYHIP, PI16, PIEZO1, PIF1, PIGR, PIK3CD, PILRA, PILRB, PIM2, PIP, PITX1, PKIA, PKMYT1, PLA2G2A, PLA2G4B, PLAAT1, PLAAT3, PLAC1, PLAC9, PLAU, PLAUR, PLBD2, PLCG1, PLCXD2, PLEK2, PLEKHA6, PLEKHG2, PLEKHG4, PLEKHG4B, PLIN1, PLIN4, PLIN5, PLK4, PLLP, PLOD2, PLOD3, PLPP2, PLVAP, PLXNA3, PLXNB3, PMEPA1, PML, PNCK, PNMA1, POF1B, POFUT1, POGLUT2, POLA2, POLD1, POLE, POLE2, POLR2H, POSTN, PPARG, PPL, PPM1L, PPP1R12B, PPP1R14C, PPP1R18, PPP1R1A, PPP1R1B, PPP1R27, PPP1R3C, PPP4R4, PPT1, PRC1, PRELID2, PRELID3A, PRELP, PRH2, PRIM2, PRKDC, PRNP, PROC, PROCR, PROM1, PRR11, PRR15L, PRR4, PRR5L, PRR9, PRSS23, PRSS27, PRSS3, PRTFDC1, PRUNE2, PSCA, PSMB2, PSMC3IP, PSMD2, PSORS1C1, PSRC1, PSTPIP1, PTGDS, PTGFRN, PTHLH, PTK2, PTK6, PTK7, PTN, PTPRH, PTPRK, PTTG1, PVR, PXDN, PXN, PYCR1, PYGL, PYGM, QSOX2, RAB11FIP1, RAB20, RAB25, RAB29, RAB31, RAB34, RAC3, RACGAP1, RAD51, RAD51AP1, RAD54B, RAD54L, RAET1E, RAI14, RANBP1, RASAL1, RASGEF1A, RASL11B, RBM47, RBP1, RBP4, RBP7, RCN1, RCN3, RDH12, RDH16, REC8, RECQL, RELB, RENBP, RFC5, RFLNB, RFTN1, RGMA, RGS19, RGS20, RGS3, RGS4, RHCG, RHEBL1, RHEX, RHOC, RIGI, RIPK2, RMI2, RNASE7, RNASEH2A, RNF213, RNF215, RNF222, RNF223, ROBO2, ROR2, RORC, RPA3, RPH3AL, RPL39L, RRAGD, RRAS2, RRM2, RSAD2, RSRC1, RTKN, RTN4R, RTTN, RUMY1, RUNX3, RUVBL1, S100A1, S100A7A, S1PR5, SAC3D1, SACK1A, SAMD1, SAMD5, SAMD9L, SASH1, SCARA3, SCARA5, SCARB1, SCARF2, SCEL, SCG5, SCGB1A1, SCGB3A1, SCIN, SCNN1A, SCNN1B, SCNN1D, SCPEP1, SDC2, SDC3, SDK1, SDK2, SDS, SEL1L3, SELENBP1, SELENOM, SEMA3C, SEMA4F, SEMA7A, SENP5, SERINC2, SERPINA1, SERPINB1, SERPINB11, SERPINB13, SERPINB2, SERPINE1, SERPINE2, SERPINH1, SEZ6L2, SFRP1, SFRP4, SFTA2, SGCA, SGIP1, SGPP1, SH2B3, SH2D2A, SH2D4A, SH2D5, SH3BGRL2, SH3PXD2B, SHCBP1, SHFL, SHOX2, SHROOM3, SIAH1, SIRPA, SKA1, SKA2, SKIL, SLAMF8, SLC11A1, SLC12A8, SLC13A4, SLC16A6, SLC16A7, SLC16A9, SLC17A9, SLC19A1, SLC1A1, SLC1A4, SLC20A1, SLC25A23, SLC25A25, SLC25A4, SLC26A6, SLC27A6, SLC28A3, SLC29A1, SLC2A1, SLC2A4, SLC2A6, SLC34A2, SLC35B2, SLC38A3, SLC39A13, SLC39A14, SLC39A4, SLC3A2, SLC43A2, SLC44A1, SLC52A2, SLC5A1, SLC6A8, SLC75A1, SLC7A2, SLC7A5, SLC7A7, SLC7A8, SLCO1B3, SLFN11, SLN, SLPI, SLURP1, SMAGP, SMC2, SMC4, SMIM3, SMIM5, SMOX, SMPX, SMS, SMTN, SMTNL1, SMTNL2, SMYD1, SMYD3, SNAPC1, SNURF, SNX10, SNX31, SOAT1, SOD3, SORBS1, SORBS2, SORL1, SORT1, SOX12, SP100, SP110, SPAG17, SPAG4, SPARC, SPATS2, SPC24, SPC25, SPHK1, SPINDOC, SPINK5, SPINK7, SPNS2, SPOCD1, SPON2, SPP1, SPRR3, SPTSSB, SQLE, SRL, SRPK3, ST3GAL2, ST6GALNAC1, ST6GALNAC2, STAC3, STARD4, STAT2, STATH, STC1, STC2, STEAP1B, STEAP4, STIL, STK10, STK17A, STK3, STMN1, STON2, STRA6, STX19, STX1A, STX2, SUGCT, SULF1, SULF2, SULT2B1, SUSD4, SVIP, SYNGR1, SYNPO2, SYNPO2L, SYT7, SYT8, TACC3, TAF1A, TAF2, TAP2, TAPBP, TBC1D31, TBX18, TCAP, TCEA3, TCEAL2, TCEAL9, TCF3, TCIRG1, TCN1, TCP11L1, TCTN2, TDO2, TEDC1, TENM2, TENM3, TENT5B, TF, TFF3, TFRC, TGFB1, TGFB1I1, TGFB3, TGFBI, TGFBR3, TGIF1, TGM1, TGM3, TGM5, THBS2, THEMIS2, THSD4, THY1, TIGIT, TIMELESS, TIPE1, TJP3, TLE2, TM4SF19, TM7SF2, TMC5, TMC8, TMEM125, TMEM132A, TMEM138, TMEM158, TMEM184B, TMEM200B, TMEM204, TMEM229B, TMEM238L, TMEM263, TMEM44, TMEM45B, TMEM92, TMEM97, TMOD4, TMPRSS11A, TMPRSS11B, TMPRSS11E, TMPRSS2, TMSB10, TMT1A, TNC, TNFAIP3, TNFRSF10B, TNFRSF12A, TNFRSF18, TNFRSF25, TNFRSF4, TNFSF10, TNNC1, TNNC2, TNNI1, TNNI2, TNNT3, TNS1, TNS4, TNXB, TONSL, TOP1MT, TOPBP1, TP53I13, TP63, TPPP3, TPRG1, TPST1, TPX2, TRDN, TREM1, TREM2, TRIB3, TRIM54, TRIM63, TRIO, TRNP1, TRPV2, TRPV3, TRPV6, TSHZ3, TSPAN15, TSPAN8, TSPAN9, TTC22, TTC7B, TTC9, TTK, TTN, TTYH3, TUBB, TUBB3, TWIST1, TWIST2, TXNDC12, TYK2, TYMP, TYMS, TYROBP, U2SURP, UAP1L1, UBE2L6, UBE2T, UBL3, UCHL1, UCN2, UGT1A7, UHRF1, ULK1, UPK1A, UPK3B, USB1, USP2, UTY, VEGFA, VEGFC, VIT, VKORC1, VOPP1, VRK1, VSIG10L, VSIG2, VSIG8, VWA2, VWA5A, WARS1, WDHD1, WDR53, WDR54, WDR90, WFDC2, WFDC5, WIF1, WIPF1, WNT10A, WNT2, WNT7A, XIRP2, XPR1, XRCC3, XYLT2, YDJC, YEATS2, ZBP1, ZBTB7C, ZFP64, ZG16B, ZIC2, ZNF114, ZNF185, ZNF281, ZNF677, ZNF707, ZNF750, ZNF844, ZP3, ZSCAN18, ZWINT

Column: 12672_2024_1607_MOESM3_ESM.xls-Sheet1-Table_S2_Genes_affecting_HNSCC_patients_OS_or_DFS_with_statistical_significance_by_Kaplan-Meier_analysis
Genes (69): AIG1, ATXN7L2, AVPR2, C10orf105, CALML5, CCDC86, CCR4, CCR7, CD19, CD27, CD6, CELSR3, COL6A5, CRLF2, CUL9, DRC3, EFNB2, EIF2S1, EVPLL, FCGBP, FCRL3, FGD3, FOXA2, FOXD1, FRMD5, GZMM, HOXB9, HPRT1, INPP5D, IRF4, JPT1, KCNA3, LIMA1, LRRC59, MAMDC4, MASP1, MAU2, MCTS1, MRPS23, MS4A1, NAT10, NTMT1, NUTF2, PARP15, PGK1, PHB1, PITPNM3, PPFIA3, PPFIBP2, PRDX6, PWWP3B, SEC11A, SEC61G, SEPTIN1, SESN1, SLC25A45, SLC35E2B, SYT14, TBC1D14, TMSB4Y, TNFRSF4, TP53INP1, USP9Y, ZAP70, ZC3H12D, ZNF266, ZNF441, ZNF557, ZNF558

Column: 12672_2024_1607_MOESM3_ESM.xls-Sheet1-Unnamed_1
Genes (73): AIG1, AIMP2, AVPR2, BFSP2, BTLA, C10orf105, CALML5, CAMK2A, CAMK2N1, CCL22, CCR7, CD6, CD79A, CELSR3, CERS4, CFAP73, CHLSN, CLEC9A, CNIH4, COL6A5, CRLF2, CUL9, DDX3Y, DKK1, EIF5A2, ESD, FCGBP, FCRL2, FGD3, FOSL1, FUT7, GZMM, HLF, IGF2BP2, IQCN, KLRG1, LMX1B, LOC102724971, MASP1, MAST4, MCTS1, MS4A1, NEDD8, NIFK, NPM3, NSMCE3, PARP15, PASK, PCMT1, PGK1, PHB1, PITPNM3, POMP, PWWP3B, RBBP9, S1PR4, SEC14L2, SEC61G, SLC25A45, SPNS3, STC2, SYT14, TCP11, TIMP4, TMC8, TNFRSF17, TRAF3IP3, ZAP70, ZDHHC4, ZNF266, ZNF775, ZNF823, ZNF846

Column: 12672_2024_1607_MOESM3_ESM.xls-Sheet1-Unnamed_2
Genes (79): ACTR10, ADGRB2, ALG5, ALOX12B, ARPC3, AUTS2, AVPR1A, BBIP1, C1orf50, CD38, CDC42EP4, CHCHD2, CHLSN, CLIC1, CMC1, COA8, COMTD1, CYP2S1, CYRIB, DAPL1, DHRS7, DUSP3, EGFL6, ENY2, FCGBP, FNDC8, FOXD1, FOXE1, FOXN1, GABRQ, GRHL3, GSR, GTF2H4, HTR3A, KAZN, KCNH4, KIAA1958, LSMEM1, MCTS1, MLANA, MRPL13, MRPL52, MYDGF, NBPF14, NEDD8, NKPD1, OCA2, PARK7, PCTP, PFDN6, POC1A, PPFIA3, PPFIBP2, PSMA2, RARG, RCE1, RNF225, RNF5, RPL26L1, RTTN, S100A13, SEC11A, SFT2D1, SFTPA1, SH2D4A, SIPA1L3, SKA2, SLC25A39, SLC26A6, SMAP1, SMIM10L2B, SPCS1, SPINK5, TMEM208, TNFRSF11B, TOMM6, WHR1, YIF1A, ZFAND2B

Column: 12672_2024_1607_MOESM3_ESM.xls-Sheet1-Unnamed_3
Genes (82): AADACL2, ADCK5, ALOX12, ARPC3, AUTS2, BCL3, CARMIL3, CARS2, CATSPERQ, CCDC167, CCZ1B, CDC42EP4, CHCHD1, CHLSN, CLIC1, COA8, COMMD5, COMTD1, COXFA4L2, DCHS1, DEF8, ENY2, EVA1C, FAM53B, FAT4, FBXL6, FHOD1, FOXE1, GFUS, GTF2H4, HPGDS, ICAM4, INSM1, LHX1, LTBP4, MALSU1, MAST4, METTL17, MFHAS1, MRPL52, NEDD8, NKPD1, OCIAD2, P2RX6, PARK7, PFDN6, PLAC8, POLR2G, POMP, PPIL1, RER1, RGS20, RPA3, RPL30, RPS29, SEC14L2, SELENOH, SERPINB12, SERPINB6, SIPA1L3, SLC25A26, SLC26A9, SLC35D2, SLC44A4, SRPX, ST6GALNAC1, STX8, SULT1B1, TMEM126A, TMEM208, TOMM7, TPM1, TRAPPC6B, TRIM35, UNC13B, UROD, VASN, VPS29, VPS4A, WHR1, XCR1, ZBED1

Column: 12672_2024_1607_MOESM4_ESM.xls-Sheet1-Table_S3_Genes_co-expressed_with_FCGBP_in_HNSCC
Genes (452): ABCA3, ABCB1, ABCD2, ABI3, ABR, ADAM28, ADCY5, ADGRG5, AFF3, AGPAT3, AKNA, ALOX5, ALOX5AP, ANKRD44, ANKRD55, AOC1, APBB1IP, APOBR, ARHGAP26, ARHGAP30, ARHGAP31, ARHGAP9, ARHGEF10L, ARID5B, ARSD, ARSF, ASCL4, ATP2A3, AUTS2, AVPR2, B3GALT5, B3GNT6, BANK1, BATF, BCAS1, BCL2, BCL2L11, BCL2L15, BLK, BMP3, BPIFA1, BTLA, BYSL, C4BPA, CACNA1D, CACNA1G, CADPS2, CAPN13, CARD9, CBX5, CBX7, CCDC149, CCDC160, CCDC170, CCDC60, CCDC97, CCL19, CCL22, CCR4, CCR6, CCR7, CCR8, CCT3, CD19, CD1A, CD1B, CD1C, CD1E, CD2, CD200R1, CD207, CD27, CD28, CD3D, CD3E, CD3G, CD40LG, CD5, CD52, CD6, CD79A, CD79B, CD96, CDH17, CDH20, CDON, CEACAM1, CEACAM7, CFP, CFTR, CGNL1, CHAD, CHDH, CHL1, CHST9, CIITA, CLDN10, CLDN3, CLIC2, CLIC6, CLNK, CLU, CNR1, CNR2, CORO1A, CP, CPNE5, CR2, CRB2, CRLF2, CROT, CSF2RA, CSF2RB, CST7, CTTNBP2, CX3CR1, CXCR5, CYB5B, CYFIP2, CYP27A1, CYP4B1, CYP4X1, CYP4Z1, CYSLTR1, CYTIP, DCANP1, DCUN1D5, DENND11, DERL3, DLG2, DOC2B, DOCK10, DOCK2, DOCK8, DPYSL2, EFCAB6, EHF, EIF5A, EIF5AL1, ELAPOR1, ELAVL4, ELN, ENPP3, EPB41L4A, EPHB6, ETV6, EVI2B, EYA2, F5, FAAH2, FAM107A, FAM13B, FAM171A1, FAM177B, FAM3B, FAM3D, FAM53B, FASTKD4, FAXDC2, FCAMR, FCER1A, FCRL1, FCRL2, FCRL3, FCRL4, FCRL5, FCRLA, FDCSP, FFAR4, FICD, FLT3, FOXI1, FOXO4, FOXP3, FRZB, FUT7, GABRP, GAPT, GATM, GHRL, GLYATL2, GPA33, GPR18, GPR25, GPR55, GPR82, GRAP2, GRIN2A, GTF2IRD2, GZMM, H6PD, HLA-DOA, HLA-DPB1, HLA-DQA2, HLA-DQB2, HLF, HMGA2, HNRNPC, HPGDS, HSP90AB1, ICA1, ICAM3, ICOSLG, ID2, IDO2, IGSF9, IKZF1, IKZF3, IL16, IL17A, IL17RB, IL17REL, IL19, IL21R, IL22RA2, IL26, IL2RB, IL2RG, IL34, IL9R, ILDR1, INPP5D, INSM1, IPCEF1, IRAG2, IRAK3, IRF4, IRX6, ITGB1BP1, JAML, JCHAIN, KARS1, KCNA2, KCNA3, KCNA5, KCNMB1, KCNQ1, KIAA0825, KIT, KL, KLHDC7A, KLRB1, KREMEN1, KRT40, LARGE1, LAX1, LDLRAD4, LGALS9, LMO4, LRRC26, LRRN1, LTA, LTB, LTC4S, LTF, LY9, MAL, MAN1C1, MAP4K1, MCF2L, MEGF6, MEGF8, MEI1, MEIS1, MGAT3, MLPH, MOGAT2, MPPED2, MRPS10, MS4A1, MS4A8, MSMB, MTHFD1L, MUC21, MUC5B, MYCN, MYO3A, MYRIP, MZB1, NBEA, NCKAP1L, NCR3, NDRG2, NEFH, NEXMIF, NIFK, NIP7, NLRC3, NOS2, NPM3, NR3C2, NRXN1, NTN1, NUDT15, NUGGC, NUP37, NUTF2, NXPE4, NYNRIN, OCA2, ODAM, OGFOD1, OTUD7A, OTULINL, P2RY10, P2RY12, P2RY13, P2RY14, P2RY8, PALS2, PARD3B, PARM1, PBX1, PBXIP1, PCP4L1, PDE8B, PHB1, PIGR, PIK3CG, PIK3IP1, PIK3R3, PIK3R6, PIM2, PKHD1L1, PKIB, PLAC8, PLD4, PLEKHB1, PLEKHS1, PLPP3, PNOC, POU2AF1, POU2AF3, PPFIBP2, PPIL1, PPM1H, PPP1R12B, PPP1R16B, PRIMA1, PRKAR2B, PRKCB, PROM1, PRSS12, PRSS36, PTPRC, PTPRCAP, PTPRN2, RAI2, RALGPS1, RAN, RASAL3, RASGEF1B, RASSF2, RBP5, RGS5, RIC3, RNF125, RNF150, ROBO2, RORB, RPL36A, RRAS2, RSL1D1, RSPO1, RTN1, S100B, SAP30L, SASH3, SCUBE2, SELENBP1, SEMA4D, SEPTIN1, SH2D3C, SIDT1, SIRPG, SIT1, SKAP1, SLAMF1, SLAMF6, SLC18A2, SLC1A1, SLC25A39, SLC26A4, SLC27A6, SLC34A2, SLC4A4, SLC5A8, SLC60A1, SLCO4C1, SLITRK5, SMARCA2, SMPDL3B, SNX20, SORBS2, SOX10, SPAG17, SPATA18, SPIB, SPN, SPOCK2, ST6GAL1, STATH, STS, SUSD4, SVIP, SYT15, TACR1, TAF1D, TAGAP, TASL, TCEANC, TENT5C, TESPA1, TF, TFF3, TIFAB, TLR1, TLR10, TLR5, TLR7, TLR9, TMEM150C, TMPRSS2, TMT1A, TNFRSF11A, TNFRSF13B, TNFRSF17, TNFSF13, TNRC6C, TP53INP1, TP73, TRPV6, TSPAN8, UBASH3A, UBD, UPP1, UTP6, WDFY4, WDTC1, WFDC2, XKR4, ZC3H12D, ZFP14, ZG16B, ZNF396, ZNF425, ZNF470, ZNF471, ZNF490, ZNF546, ZNF831, ZNF862

Column: 12672_2024_1607_MOESM5_ESM.docx-0-Gene_names
Genes (29): ADGRB2, AIG1, ALOX12, CD38, DAPL1, EGFL6, ENY2, FBXL6, FCGBP, FHOD1, FOSL1, HLF, HPRT1, IGF2BP2, LIMA1, MFHAS1, NUTF2, OCIAD2, RGS20, RPA3, RTTN, SH2D4A, SKA2, SLC26A6, SPINK5, ST6GALNAC1, STC2, TMC8, TNFRSF4
